Paper: PMC5120489 (part 9 of 9)
Gene lists read by software from the paper's tables and supplementary files (Rummagene). Names were converted to human gene symbols, whatever the organism studied; row order is not kept.

Column: 12885_2016_2899_MOESM14_ESM.xlsx-CBS_Amp_Del-Unnamed_271
Genes (42): ARHGDIB, DNAI7, BCAT1, GYS2, MGST1, ABCC9, PYROXD1, KRAS, C2CD5, IRAG2, STRAP, RERGL, LMO3, ST8SIA1, LDHB, SLCO1B1, KCNJ8, LMNTD1, PTPRO, AEBP2, CAPZA3, SPX, SLCO1C1, RECQL, ETFRF1, ERP27, SLCO1B3, SLCO1A2, PLCZ1, PIK3C2G, RERG, SLCO1B3-SLCO1B7, SOX5, ETNK1, CMAS, PDE3A, IAPP, PDE6H, EPS8, PLEKHA5, GOLT1B, DERA

Column: 12885_2016_2899_MOESM14_ESM.xlsx-CBS_Amp_Del-Unnamed_273
Genes (6): GPD1, CERS5, DIP2B, LIMA1, LARP4, COX14

Column: 12885_2016_2899_MOESM14_ESM.xlsx-CBS_Amp_Del-Unnamed_276
Genes (102): NR2C1, TMTC3, NDUFA12, TPH2, BLTP3B, PAWR, SLC17A8, SCYL2, GLIPR1, TRHDE, POC1B, TSPAN8, LIN7A, SYT1, SNRPF, TMPO, PTPRB, UBE2N, GLIPR1L2, LGR5, KITLG, ALX1, CEP83, APAF1, TBC1D15, CNOT2, DCN, PTPRR, MGAT4C, CCDC38, FGD6, CAPS2, CDK17, RAB21, PPP1R12A, RLIG1, ANO4, CCDC59, GALNT4, CCER1, CSRP2, AMDHD1, TSPAN19, ELK3, RASSF9, NUDT4, DEPDC4, ZC3H11D, TMTC2, LRRIQ1, PLXNC1, NAP1L1, KERA, SLC6A15, UTP20, METTL25, MYF6, EPYC, NTN4, THAP2, HAL, ATP2B1, SLC25A3, NR1H4, MYF5, KCNMB4, E2F7, CRADD, KCNC2, NAV3, PPFIA2, SLC5A8, ZFC3H1, ACTR6, PHLDA1, FAABTP, TMCC3, GARIN6, SOCS2, NTS, GLIPR1L1, IKBIP, VEZT, PLEKHG7, LTA4H, LUM, MRPL42, ZDHHC17, CFAP54, ACSS3, EEA1, BTG1, USP44, DUSP6, OSBPL8, NEDD1, ANKS1B, GAS2L3, BBS10, METAP2, CEP290, KRR1

Column: 12885_2016_2899_MOESM14_ESM.xlsx-CBS_Amp_Del-Unnamed_278
Genes (11): KLF5, DIS3, PCDH17, DIAPH3, TDRD3, KLHL1, PCDH20, BORA, PIBF1, PCDH9, DACH1

Column: 12885_2016_2899_MOESM14_ESM.xlsx-CBS_Amp_Del-Unnamed_280
Genes (47): PCDH8, DIAPH3, RNASEH2B, SETDB2, PHF11, VPS36, LPAR6, CNMD, RCBTB1, PCDH20, ATP7B, CAB39L, DLEU7, SUGT1, NEK3, CYSLTR2, SUCLA2, ITM2B, RB1, RCBTB2, ALG11, TRIM13, NEK5, FAM124A, THSD1, MLNR, DHRS12, MED4, ESD, INTS6, CKAP2, KPNA3, FNDC3A, ARL11, CCDC70, KCNRG, PCDH17, WDFY2, EBPL, CDADC1, TDRD3, PCDH9, UTP14C, HTR2A, OLFM4, NUDT15, SPRYD7

Column: 12885_2016_2899_MOESM14_ESM.xlsx-CBS_Amp_Del-Unnamed_281
Genes (135): DACH1, KLHL1, CCNA1, UCHL3, WBP4, VPS36, MRPS31, CAB39L, WDFY2, KCTD4, ATP7B, LPAR6, RNASEH2B, KLF12, NHLRC3, MAB21L1, CCDC70, NDFIP2, CBY2, SLAIN1, EXOSC8, SPART, TRPC4, N4BP2L2, PDS5B, POU4F1, CCDC122, NEK5, ESD, PCDH17, KBTBD6, COG6, PCDH8, EBPL, COMMD6, MED4, SLITRK1, ITM2B, TRIM13, RUBCNL, PIBF1, NAA16, PROSER1, CPB2, ALG5, SUGT1, DIAPH3, MYCBP2, AKAP11, UTP14C, SUPT20H, LCP1, ARL11, RB1, HTR2A, SOHLH2, CKAP2, CLN5, NUDT15, FOXO1, MLNR, INTS6, FAM216B, FRY, LACC1, TPT1, DGKH, SETDB2, KBTBD7, TDRD3, KL, PHF11, STOML3, SUCLA2, NEK3, LRCH1, BRCA2, DNAJC15, RCBTB1, SERP2, KLF5, COG3, RGCC, RCBTB2, KCNRG, ENOX1, STARD13, MTRF1, NBEA, RFC3, ALG11, TNFSF11, BORA, DLEU7, OBI1, FAM124A, ZC3H13, SLC25A15, OLFM4, FBXL3, SPRY2, N4BP2L1, ELF1, SPRYD7, VWA8, CYSLTR2, THSD1, CSNK1A1L, GTF2F2, FREM2, RFXAP, RBM26, EDNRB, LMO7, KCTD12, UFM1, DIS3, DHRS12, LHFPL6, KPNA3, EPSTI1, NUFIP1, TSC22D1, SMAD9, DCLK1, PCDH20, SLC25A30, CNMD, FNDC3A, PCDH9, CDADC1, POSTN, GPALPP1, SCEL, TBC1D4

Column: 12885_2016_2899_MOESM14_ESM.xlsx-CBS_Amp_Del-Unnamed_282
Genes (285): DCLK1, NAA16, FGF14, MRPS31, GPALPP1, TUBGCP3, SOX1, MIPEP, RCBTB2, MLNR, PHF11, TBC1D4, KCTD12, HSPH1, KL, KCNRG, RAB20, PCCA, TRIM13, N4BP2L2, TNFSF11, MEDAG, UCHL3, TUBA3C, AKAP11, DHRS12, KLF5, LCP1, RFXAP, HMGB1, MTIF3, CPAP, NBEA, GJB6, TMEM255B, SUCLA2, NEK5, UGGT2, DACH1, EBPL, SLITRK5, GPC5, USPL1, GRK1, ZC3H13, CCDC70, ANKRD10, TFDP1, RFC3, EXOSC8, RGCC, PDX1, ATP8A2, SLC15A1, COG6, KBTBD6, TPP2, LRCH1, PSPC1, CCDC122, SUGT1, GSX1, LAMP1, GPR12, IPO5, COMMD6, MYCBP2, CLN5, MBNL2, DAOA, COL4A1, POSTN, OBI1, DNAJC3, FAM216B, ATP12A, ZMYM2, PCDH20, VPS36, GTF2F2, WDFY2, IL17D, POGLUT2, RNF113B, SKA3, CARS2, SHISA2, SETDB2, UTP14C, PROSER1, CPB2, CLYBL, WBP4, ZIC5, MTMR6, FLT3, BIVM, SLITRK6, RNASEH2B, BRCA2, SLC7A1, TGDS, CAB39L, KCTD4, TEX30, ARHGEF7, ARL11, DCUN1D2, CDC16, CKAP2, MTUS2, CSNK1A1L, MCF2L, POU4F1, INTS6, OLFM4, TSC22D1, LACC1, SPRY2, F10, FGF9, GPC6, TEX29, TMTC4, CCNA1, DOCK9, RB1, MTRF1, MICU2, LHFPL6, KLF12, BORA, UBL3, SLC9D1, SLAIN1, CDADC1, DLEU7, SLC25A15, DCT, SLC25A30, ELF1, POLR1D, TPTE2, LPAR6, VWA8, SOHLH2, KATNAL1, RNF17, PDS5B, SAP18, LMO7, MRPL57, RXFP2, N4BP2L1, RCBTB1, UBAC2, F7, URAD, COL4A2, ADPRHL1, SPRYD7, EFNB2, ATP11A, GPR180, ITM2B, KBTBD7, TPT1, CBY2, RPL21, ATP4B, NALCN, NUP58, ING1, FOXO1, PCDH9, USP12, CLDN10, UFM1, STK24, SLITRK1, TNFRSF19, ALOX5AP, CRYL1, FRY, HTR2A, FREM2, RAP2A, NEK3, NHLRC3, PABPC3, OXGR1, GJB2, WASF3, PAN3, ALG11, TEX26, EPSTI1, SERP2, RUBCNL, STOML3, FBXL3, MED4, FLT1, CDX2, CHAMP1, TRPC4, SGCG, PARP4, DIAPH3, ATP7B, NDFIP2, TDRD3, ZIC2, DIS3, GRTP1, FARP1, SUPT20H, EEF1AKMT1, ALG5, ERCC5, POMP, TNFSF13B, ZMYM5, SPACA7, CUL4A, FAM124A, XPO4, PCDH17, ABCC4, THSD1, GAS6, ARGLU1, CNMD, ITGBL1, LNX2, ZDHHC20, ENOX1, ABHD13, FNDC3A, HS6ST3, C1QTNF9, DZIP1, LATS2, DGKH, RASA3, GPR183, CYSLTR2, GTF3A, LIG4, AMER2, STARD13, PCID2, NUFIP1, DNAJC15, SMAD9, SOX21, SACS, MPHOSPH8, UPF3A, KLHL1, PIBF1, SLC46A3, TM9SF2, IRS2, NUDT15, RNF6, ESD, SPART, RBM26, PCDH8, SPATA13, IFT88, PROZ, EDNRB, GJA3, RASL11A, MYO16, MAB21L1, SLC10A2, CDK8, COG3, KPNA3, B3GLCT, SCEL, GPR18

Column: 12885_2016_2899_MOESM14_ESM.xlsx-CBS_Amp_Del-Unnamed_283
Genes (8): OR4N2, OR4M1, OR4K2, POTEG, OR11H12, OR4K5, OR4Q3, OR4K1

Column: 12885_2016_2899_MOESM14_ESM.xlsx-CBS_Amp_Del-Unnamed_285
Genes (17): FSCB, FKBP3, CLEC14A, MIS18BP1, MIA2, TOGARAM1, RPL10L, FANCM, SEC23A, KLHL28, PNN, FBXO33, PRPF39, DORIP1, TRAPPC6B, LRFN5, MDGA2

Column: 12885_2016_2899_MOESM14_ESM.xlsx-CBS_Amp_Del-Unnamed_287
Genes (11): FKBP3, PRPF39, RPL10L, MIS18BP1, FBXO33, FSCB, DORIP1, TOGARAM1, LRFN5, FANCM, KLHL28

Column: 12885_2016_2899_MOESM14_ESM.xlsx-CBS_Amp_Del-Unnamed_289
Genes (106): SYNDIG1L, NUMB, PGF, COQ6, GSTZ1, FAM161B, SUSD6, ZFYVE1, PCNX1, TMED8, DCAF4, SRSF5, ZDHHC22, SEL1L, VIPAS39, IRF2BPL, BBOF1, RBM25, PTGR2, YLPM1, ACOT2, RIOX1, ZC2HC1C, TTC8, ALDH6A1, HEATR4, LRRC74A, TTLL5, COX16, PSEN1, VRTN, PNMA1, NPC2, ACOT4, AHSA1, ZC3H14, RPS6KL1, PAPLN, ALKBH1, NRXN3, STON2, FLVCR2, KCNK10, SMOC1, SNW1, VASH1, SLC10A1, DPF3, TMEM63C, FCF1, SYNJ2BP, DLST, TMED10, CEP128, SLIRP, DNAL1, MED6, TSHR, NEK9, GTF2A1, ACYP1, MIDEAS, CIPC, ESRRB, TTC9, ISCA2, EML5, SIPA1L1, LIN52, ISM2, ADCK1, PTPN21, TGFB3, ABCD4, DIO2, GPR65, ADAM21, LTBP2, SPTLC2, SPATA7, FOS, NGB, JDP2, GALC, AREL1, ACOT1, POMT2, BATF, ZNF410, ENTPD5, RGS6, SLC8A3, ERG28, MAP3K9, ADAM20, GPATCH2L, NOXRED1, VSX2, SAMD15, EIF2B2, ANGEL1, IFT43, MLH3, PROX2, ACOT6, FLRT2

Column: 12885_2016_2899_MOESM14_ESM.xlsx-CBS_Amp_Del-Unnamed_294
Genes (220): BMF, ZSCAN29, SLC28A2, UNC13C, C2CD4A, ADAM10, BUB1B, MAP1A, EIF3J, RAB8B, CSNK1G1, DTWD1, MFAP1, MEIS2, NDUFAF1, CGNL1, EID1, SRP14, B2M, FSIP1, TSLIG3B, SQOR, PLEKHO2, RHOV, PAK6, TLN2, GATM, DNAAF4, RNF111, VPS13C, FOXB1, FAM227B, CEP152, GCNT3, MYEF2, DUOXA1, WDR72, RASGRP1, DAPK2, SPRED1, MAPKBP1, PLA2G4F, SEMA6D, ONECUT1, ZFYVE19, GOLM2, GNB5, CATSPER2, RAD51, CKMT1B, RTF1, EPB42, RSL24D1, COPS2, DPH6, TPM1, FAM81A, EIF2AK4, SNX22, SNX1, PDIA3, SLC24A5, PPIB, PRTG, GOLGA8A, ACTC1, GABPB2, GALK2, TTBK2, RPUSD2, TMOD2, LYSMD2, DISP2, BAHD1, BNIP2, NOP10, IVD, DNAJC17, PPP1R14D, LEO1, SPPL2A, SPG11, CIAO2A, RMDN3, ZNF106, HERC1, DUOX1, CDAN1, TERB2, TGM7, OAZ2, SLTM, VPS39, TRIP4, AQR, GOLGA8B, MYO1E, TRPM7, PIGB, EXD1, WDR76, CA12, TEX9, SERF2, CYP19A1, RBPMS2, PLA2G4B, SERINC4, ZNF280D, GANC, RFX7, CCPG1, PCLAF, ICE2, SORD, LCMT2, ATP8B4, MNS1, AP4E1, PPIP5K1, ANXA2, SHF, ALDH1A2, ARPP19, EMC4, HDC, TP53BP1, UBR1, MAPDA, PLA2G4D, SLC12A1, FBXL22, CAPN3, KNSTRN, RPAP1, DUOXA2, ATOSA, SLC12A6, NUTM1, CCNDBP1, MYO5C, USP3, LTK, GJD2, LIPC, TMOD3, SLC27A2, TUBGCP4, PIF1, MGA, AFG2B, ITPKA, SHC4, SPINT1, COXFA4L3, FRMD5, DUT, SCG3, NEDD4, TYRO3, TCF12, CDIN1, ZNF609, NUSAP1, GLDN, TRIM69, RAB27A, FGF7, HAUS2, GPR176, PLCB2, CKMT1A, FBN1, MYO5A, MAPK6, SPTBN5, CCNB2, DUOX2, CCDC9B, KNL1, CTDSPL2, LACTB, CCDC32, THBS1, GTF2A2, CHST14, APH1B, BCL2L10, TGM5, PLA2G4E, EHD4, RPS27L, INO80, USP50, STRC, GCHFR, C2CD4B, RORA, LRRC57, DMXL2, OIP5, ZNF770, VPS18, ELL3, TMCO5A, HYPK, USP8, SNAP23, TIPE3, TMEM87A, SLC30A4, BLOC1S6, LDHAL6B, CHAC1, DLL4, MINDY2, TMEM62, LPCAT4, PYGO1, AQP9

Column: 12885_2016_2899_MOESM14_ESM.xlsx-CBS_Amp_Del-Unnamed_295
Genes (5): IFT38, ZNF597, NLRC3, ZSCAN32, ZNF174

Column: 12885_2016_2899_MOESM14_ESM.xlsx-CBS_Amp_Del-Unnamed_296
Genes (14): CNEP1R1, HEATR3, NKD1, CYLD, TENT4B, ADCY7, C16orf78, BRD7, SALL1, TOX3, CBLN1, NOD2, ZNF423, SNX20

Column: 12885_2016_2899_MOESM14_ESM.xlsx-CBS_Amp_Del-Unnamed_300
Genes (44): C16orf46, GABARAPL2, CMC2, GLG1, MPHOSPH6, ADAMTS18, MAF, PLCG2, CFDP1, ZFP1, CHST6, CTRB2, PKD1L2, DYNLRB2, WWOX, CDYL2, RFWD3, ZNRF1, GAN, PSMD7, ADAT1, TMEM170A, CLEC3A, WDR59, MLKL, HSBP1, CENPN, SDR42E1, ATMIN, NUDT7, TERF2IP, GCSH, MON1B, HSD17B2, CNTNAP4, LDHD, KARS1, BCAR1, BCO1, CDH13, CHST5, FA2H, CTRB1, CMIP

Column: 12885_2016_2899_MOESM14_ESM.xlsx-CBS_Amp_Del-Unnamed_306
Genes (95): MED13, MILR1, GH1, RNF43, EFCAB3, DYNLL2, RNFT1, MARCHF10, TUBD1, SMARCD2, DCAF7, POLG2, ACE, AKAP1, TBX2, SMURF2, TACO1, TLK2, CSH1, SKA2, C17orf67, TEX14, RGS9, SUPT4H1, RPS6KB1, MRC2, INTS2, ICAM2, HSF5, PTRH2, MSI2, PECAM1, DGKE, OR4D2, PSMC5, MPO, APPBP2, RAD51C, GDPD1, CHCT1, PPM1E, PCTP, SMG8, CSHL1, VEZF1, MTMR4, GH2, OR4D1, CLTC, LIMD2, KCNH6, CD79B, SCN4A, LRRC37A3, VMP1, MRPS23, BCAS3, TEX2, DDX5, ERN1, NACA2, COIL, SRSF1, CSH2, CA4, CEP95, YPEL2, HEATR6, TANC2, TBX4, CUEDC1, SCPEP1, TRIM37, MKS1, NOG, SEPTIN4, EPX, ANKFN1, BRIP1, DHX40, CCDC47, CYB561, PPM1D, TRIM25, USP32, TMEM100, PRR11, METTL2A, TSPOAP1, MAP3K3, STRADA, LPO, FTSJ3, GNA13, DDX42

Column: 12885_2016_2899_MOESM14_ESM.xlsx-CBS_Amp_Del-Unnamed_307
Genes (6): VAT1, NBR1, TMEM106A, IFI35, BRCA1, RND2

Column: 12885_2016_2899_MOESM14_ESM.xlsx-CBS_Amp_Del-Unnamed_308
Genes (32): CDH2, DSC3, GAREM1, NOL4, DSC1, TTR, RNF138, MAPRE2, DSG3, CCDC178, GALNT1, TRAPPC8, MEP1B, RPRD1A, DSG2, SLC25A52, ZNF24, RNF125, ZNF397, ASXL3, ELP2, SLC39A6, DTNA, INO80C, B4GALT6, DSC2, C18orf21, ZNF396, DSG1, KLHL14, ZSCAN30, DSG4

Column: 12885_2016_2899_MOESM14_ESM.xlsx-CBS_Amp_Del-Unnamed_310
Genes (16): CD226, DSEL, SERPINB7, SERPINB2, CDH19, SOCS6, DOK6, SERPINB10, TMX3, SERPINB8, CCDC102B, SERPINB3, SERPINB11, RTTN, CBLN2, CDH7

Column: 12885_2016_2899_MOESM14_ESM.xlsx-CBS_Amp_Del-Unnamed_311
Genes (28): ADNP2, RTTN, CNDP2, NFATC1, NETO1, TIMM21, FBXO15, PARD6G, CTDP1, SOCS6, ZNF516, CNDP1, TSHZ1, RBFA, DIPK1C, GALR1, TXNL4A, ATP9B, CBLN2, ZNF236, ZNF407, KCNG2, SLC66A2, SALL3, MBP, CYB5A, SMIM21, PTGR3

Column: 12885_2016_2899_MOESM14_ESM.xlsx-CBS_Amp_Del-Unnamed_312
Genes (1252): IGFLR1, HSD11B1L, MEIS3, UBXN6, ZNF557, MARK4, SYT5, ZNF799, MAST1, CRTC1, CABP5, PPAN, CKM, U2AF2, ZNF613, PRX, ZNF175, UPK1A, PRKD2, NMRK2, CYP2A7, CAPS, ZNF160, NLRP9, SLC39A3, ATF5, LIN37, ACER1, ZFP36, ZNF682, TMIGD2, URI1, ZNF527, FCER2, ZNF626, SPACA4, LSM7, ARHGAP35, ICAM4, NPAS1, ZNF333, LSM14A, ZNF780A, BICRA, NR1H2, KLK10, ZNF222, ZNF551, GGN, KHSRP, ZNF154, IL27RA, GNA15, ZNF304, SHANK1, UQCR11, POLD1, RPL18A, FAAP24, COQ8B, ZNRF4, CDC37, SPRED3, PRKACA, ATP13A1, PLEKHJ1, DAPK3, EPOR, ZNF446, MYO9B, LILRA6, DMRTC2, RAB3D, LRP3, PROSER3, CCDC9, GPX4, PAF1, TMEM190, LILRA4, KLK9, PPFIA3, CYP4F8, SH3GL1, LRRC4B, FUT5, BRD4, PLPP2, PIH1D1, RAB8A, ICAM5, ZBTB32, IFNL1, CYP4F2, THAP8, ARRDC2, QTRT1, CD37, CYP2F1, TYROBP, SAXO5, ZNF776, ABCA7, SAE1, CD22, IZUMO1, TJP3, MED16, ELOF1, MFSD12, RYR1, ILF3, GTPBP3, NLRP11, TBXA2R, FBN3, HAPLN4, ZNF507, KLK8, LILRB4, ZNF563, LYPD4, FBXL12, CAPN12, EML2, FAM174C, KLF2, SGTA, MED29, C19orf44, RAD23A, MZF1, GATAD2A, SYNGR4, FPR2, CGB5, NLRP2, NCLN, LMTK3, C3, ODAD1, SYDE1, JUND, RTN2, MOB3A, SLC27A1, ZNF480, VMAC, OR4F17, CYP2S1, SF3A2, LRFN3, ZNF57, TMEM161A, TULP2, MRPS12, BTBD2, NUCB1, NKPD1, ARHGAP33, NFIX, MADCAM1, PDCD5, ZNF528, PPP1R13L, YJU2, TSKS, SAMD4B, BCAM, GMFG, CD320, TPRX1, CARD8, PNMA8B, CGB2, HNRNPM, HSD17B14, KIR2DL3, TICAM1, LENG9, ACTN4, ZNF583, GTF2F1, KCNN1, ZNF546, SHC2, SYCE2, LILRB2, OR2Z1, RETN, FFAR3, RAB11B, PBX4, ZNF565, OPA3, TLE6, ZNF552, JOSD2, ZNF460, ZNF578, CILP2, WDR88, VN1R4, PNKP, CXCL17, ZNF671, ZNF554, ZNF98, PDE4C, ZBTB7A, SERTAD1, INSR, KRI1, PDE4A, CATSPERG, CEACAM4, POP4, MAG, ZNF227, LIPE, ZNF497, ARMC6, VASP, ABHD17A, RAB3A, EID2, ZNF708, DDX39A, KPTN, FUT3, LSM4, ZNF473, MIER2, LENG1, ZNF575, OR10H1, ZNF430, HSPB6, ZNF544, ERCC1, B3GNT8, AKT2, HSH2D, STRN4, TRAPPC5, OR7C2, MYH14, CADM4, TLE2, ZSCAN1, SLC44A2, NLRP8, TIMM29, ATP1A3, BST2, UQCRFS1, ZFR2, AP1M2, TTC9B, ZNF676, ZNF765, EPHX3, NWD1, B3GNT3, HMG20B, PPP1R14A, CASP14, ARHGAP45, HIPK4, NDUFA11, RGS9BP, ZIK1, TYK2, NOVA2, ZNF548, KLK6, FXYD5, SBNO2, SMIM7, LRG1, GRIN2D, ELSPBP1, ZNF506, ALKBH6, MARCHF2, DPRX, KIR2DL1, WDR62, ZNF30, ZNF586, FLT3LG, TPM4, ZNF331, LGALS4, GYS1, BLVRB, ZNF135, ZNF418, DMAC2, IL4I1, REXO1, CEACAM3, ZNF486, SPMAP2, ZNF550, ZNF235, ZSWIM4, MBD3, POLRMT, TIPE1, PSMD8, QPCTL, OR7G1, RHPN2, DBP, ZNF761, LILRB5, PLIN4, CIB3, FAM187B, CREB3L3, OR7E24, AKAP8, C5AR2, PTPRH, GIPC1, OLFM2, SUGP1, JSRP1, TTYH1, ETFB, RPS16, EGLN2, ZNF224, LILRA5, ELANE, CD70, CHERP, UBL5, TNFSF9, ZNF383, USP29, ZNF791, NUP62, CARM1, FARSA, LAIR1, SIGLEC6, CIRBP, APLP1, COX7A1, COX6B1, ZFP30, CA11, ELL, ZNF547, MAN2B1, OR10H5, ZNF587, SHD, PSG6, PSG7, ZNF471, NTF4, GARRE1, SLC8A2, ZNF573, OR7G3, ZNF561, IZUMO4, ZNF562, TSEN34, USE1, NUMBL, FCGRT, SH2D3A, ZNF93, ZNF358, CCL25, CBARP, PGLYRP2, RPL18, REX1BD, HPN, S1PR2, ANO8, ZNF543, ZNF136, ZNF440, AP3D1, LGALS7, PRODH2, C19orf47, FAM32A, ZNF443, WTIP, INSL3, ZNF208, UBA2, XAB2, WDR18, PIN1, ZNF101, KLK12, CACNG7, LGI4, ICAM3, PTH2, ZNF584, CTU1, SHKBP1, IGFL3, ZNF266, GRIK5, IRF2BP1, DMKN, TMEM205, CLPTM1, UBE2S, PTGIR, STAP2, AURKC, TBCB, LHB, UBA52, ZNF345, ZNF442, IER2, SPHK2, ZC3H4, KDM4B, ZNF416, ATG4D, FUT6, OCEL1, CC2D1A, AP2S1, THOP1, ZNF45, PLVAP, DHPS, C5AR1, PSG9, MBOAT7, PODNL1, LENG8, ZNF256, GADD45GIP1, ZFP14, LGALS13, GRAMD1A, ZNF44, OR7A5, FPR3, C19orf12, SIGLEC7, ZNF540, MIDN, ZNF417, ZNF823, MBD3L1, RNASEH2A, ZNF555, ATP5F1D, FTL, NOP53, ADGRE2, RSPH6A, ICAM1, MRPL54, KIRREL2, SNAPC2, CCDC8, DOHH, PSMC4, DDA1, IGFL1, ADGRE3, NLRP12, SLC1A5, LONP1, CGB1, ADAT3, FDX2, DLL3, KMT5C, ZFP82, MVB12A, RPL36, ZIM3, FUT2, SLC25A41, FKRP, SNRPA, LYPD3, TRIM28, ZNF415, ZNF14, ZNF254, PLEKHA4, DNMT1, ATCAY, DACT3, TBC1D17, ADAMTS10, PRMT1, KLK7, LSR, ZNF85, ABHD8, CPAMD8, KLK2, CACNG6, SPIB, CALR, ZSCAN18, MAP2K7, COLGALT1, PSG8, TMEM38A, KDELR1, KCNK6, BCL2L12, ZNF701, ALKBH7, PSG5, PRR19, EPN1, PGLS, SLC27A5, FBXO17, DYRK1B, ZNF230, HOMER3, SELENOV, CEBPA, POLR1G, C19orf33, HCST, SUGP2, FBXO27, C19orf25, CEACAM16, DEDD2, NLRP4, F2RL3, ZNF529, POU2F2, OR7C1, KCNA7, ZNF614, LILRA1, ITPKC, B9D2, ZNF441, MIA, DDX49, TSPAN16, MRPL34, LGALS14, NANOS3, VN1R1, ZBTB45, PPP2R1A, KLK14, IQCN, IZUMO2, KIR3DL3, UHRF1, GDF1, CAPNS1, EBI3, SCN1B, RABAC1, KLK11, APC2, PTPRS, KLF16, TRIP10, PRR12, FUZ, ZNF468, ZNF560, MYO1F, APOC2, SLC25A23, PAFAH1B3, ZNF784, APOC4, HCN2, GRIN3B, ZNF71, HNRNPUL1, GP6, KIR3DL2, RAB4B, PNMA8A, SPTBN4, ZNF274, ZNF221, S1PR5, APBA3, NLRP7, DIRAS1, ZNF787, BAX, C19orf18, LILRA2, CLDND2, TMC4, PAK4, ZNF260, DOT1L, ZNF257, CYTH2, TFPT, NIBAN3, DHDH, ZNF580, CEBPG, PIAS4, MPND, SACK1E, DNM2, ZIM2, EIF3K, PRTN3, PRDX2, ZNF420, SYCN, U2AF1L4, NECTIN2, PEPD, PTGER1, ZNF225, TMEM143, SIGLEC11, ZNF792, ELAVL1, CYP4F11, CRLF1, SLC6A16, DMPK, CGB7, ZNF223, ZNF875, ZNF470, CLASRP, DPP9, RASGRP4, GPATCH1, CALM3, ZNF606, SULT2A1, BRME1, OR10H2, HRC, CYP2A6, ADGRE1, NKG7, LMNB2, ETV2, FOSB, GEMIN7, WDR83, ZNF790, ZNF628, ERF, LIG1, MAP1S, ZNF229, CLEC11A, ZNF431, TEX101, FFAR1, TMEM259, SNRPD2, CLC, SLC17A7, CYP2A13, ZNF607, MYADM, LAIR2, RANBP3, ONECUT3, CELF5, NFKBIB, ZNF491, TMPRSS9, PALM, RTBDN, FXYD3, ZNF556, ARHGEF1, TEAD2, NPHS1, AZU1, YIPF2, KLK1, GNA11, DNAAF3, TECR, ZNF549, CBLC, KLF1, FFAR2, ZNF28, KANK2, ASF1B, KLK15, CGB8, ZNF816, PLEKHF1, USF2, GCDH, SIGLEC5, ZNF114, SUPT5H, ZNF793, EEF2, ADAMTSL5, SLC1A6, UBE2M, PPP1R12C, DPF1, SYNE4, PLIN5, ZNF700, ZNF432, TOMM40, TSSK6, DMWD, FEM1A, ZNF568, HACL2, BCAT2, MCEMP1, PIP5K1C, CERS4, CD33, CNN1, AXL, SYT3, USHBP1, SARS2, COMP, DHX34, RLN3, EID2B, SIRT2, TMEM147, TLE5, ARHGEF18, PVR, MATK, PLEKHG2, SCAMP4, ZNF91, FUT1, CEACAM1, ZNF780B, ZNF490, IFNL3, KANK3, TRAPPC6A, SAFB2, YJU2B, ANGPTL4, PRRG2, ARID3A, IL12RB1, OR1I1, TNPO2, ANKRD24, KLK3, PCP2, PTBP1, NCR1, WDR83OS, SIGLEC9, BBC3, MBD3L2, PSG2, EMC10, ZNF99, STK11, MYDGF, CAMSAP3, SPC24, RELB, RUVBL2, PLA2G4C, TMEM160, ADGRL1, SERTAD3, NXNL1, CRX, POLR2I, RPS5, CTXN1, ZNF667, CACNG8, MKNK2, ATP8B3, SCAF1, SAMD1, KLK4, ZNF428, ZNF426, TMEM91, COL5A3, TPGS1, ZNF177, HIF3A, DENND1C, RRAS, FBL, KLK5, ZNF772, CEACAM21, RPL28, FZR1, CRB3, PNPLA6, GSK3A, CNFN, DPY19L3, ZNF675, CCDC61, NAPSA, LYPD5, KCNC3, ZNF439, IFNL2, HAMP, ZNF574, CEACAM18, ZNF211, GRWD1, STXBP2, SLC35E1, OR7A17, YIF1B, CYP2B6, TGFB1, MAST3, CEACAM8, LPAR2, AKAP8L, NANOS2, ACSBG2, GPR4, ZNF773, DUS3L, CSNK1G2, CIC, OSCAR, OR7D4, UPF1, TSLIG3C, NAT14, FKBP8, RGL3, CATSPERD, HAUS5, FXYD1, PPP6R1, ZNF581, CEACAM20, POLR2E, FBXO46, BABAM1, ZNF302, GNG8, DKKL1, ZNF536, SPPL2B, MICOS13, PCSK4, ZNF324, HSPBP1, KLC3, FCHO1, ZNF749, PDCD2L, RFX1, LTBP4, VRK3, APOE, ZNF132, VN1R2, FCAR, PKN1, CFD, CLPP, EVI5L, PLD3, TCF3, ZSCAN4, EFNA2, COPE, COX6B2, ZNF253, ANKRD27, ECH1, ZNF681, ZFP28, ANKLE1, XRCC1, TSHZ3, JUNB, PRPF31, PPAN-P2RY11, ZNF8, PSG3, CD209, NLRP13, SULT2B1, CYP4F22, NLRP5, ZNF579, EXOC3L2, MISP, SBSN, RPS9, GET3, CNOT3, ZNF20, SMG9, R3HDM4, ZNF43, GPI, IRGQ, ISOC2, VSTM1, OR1M1, ZNF285, ZNF714, ZNF180, CCDC124, CCNE1, ZNF649, EPS8L1, KIR2DS4, AP2A1, ZNF665, PLAUR, ZNF77, JAK3, FXYD7, ACP4, ZNF226, CIMAP1D, PLPPR2, LILRB1, PPP5C, MAU2, TNFSF14, KISS1R, FSD1, APOC1, ERCC2, KEAP1, PRKCG, SELENOW, ACP5, SIGLEC14, ZNF567, ISYNA1, RPS19, KCTD15, ZNF155, MAP2K2, PEG3, PSG4, GALP, KLHL26, BLOC1S3, GARIN5A, RNF126, NDUFA7, ZNF121, ZNF320, TMEM59L, KCNJ14, ZNF566, UNC13A, TMED1, ZNF585B, ECSIT, ZNF766, MRPL4, PRAM1, TMEM86B, ZNF577, PLIN3, P2RY11, ZNF419, GAPDHS, ZNF564, DNAJB1, ZNF493, NFKBID, ZNF264, ZNF134, CHST8, PGPEP1, GNG7, NCAN, ZNF627, STX10, PGLYRP1, ZNF414, TRMT1, RAX2, ZNF569, CD79A, GPR42, NR2C2AP, BSG, ZNF324B, EXOSC5, EMP3, BRSK1, IRGC, ZNF17, PHLDB3, NDUFB7, PIK3R2, ZNF234, MEF2B, TIMM13, OR7D2, LYL1, FIZ1, ZNF835, S1PR4, ZNF83, DOCK6, MED26, SMARCA4, ZNF404, NFIC, IFI30, RPS11, ZNF347, BCL3, PSG1, TDRD12, BEST2, DNASE2, RPS15, CLEC4M, RPS28, LIM2, KRTDAP, SIPA1L3, CEACAM7, LRFN1, ZNF433, PRG2, CEACAM19, MUC16, RBM42, PRKCSH, MEX3D, DUXA, A1BG, NUDT19, CEACAM6, ZNF317, ZNF625, CLEC4G, ZNF382, ZNF699, MAP3K10, ZNF571, GZMM, LRRC25, NAPA, RDH8, CHMP2A, ANGPTL6, SIGLEC10, SSBP4, NR2F6, NOTCH3, FSTL3, CYP4F12, OR7A10, CDKN2D, KCNN4, MCOLN1, FGF22, ZNF181, SNRNP70, ZNF570, CEP89, ZNF677, ZNF576, TNNT1, ZNF808, PSG11, CDC34, ARRDC5, HNRNPL, SAFB, ZNF615, FCGBP, BCKDHA, OR7G2, TM6SF2, ZNF653, RPL13A, RFXANK, ZNF112, C19orf53, SPINT2, ZSCAN5A, ZNF558, AKT1S1, FGF21, ZNF616, ZNF492, ZNF610, NRTN, ZNF329, ZNF813, ZNF284, FBXW9, HAS1, ZNF559, NDUFA13, MED25, LRRC8E, SIX5, TRIR, CYP4F3, ALDH16A1, TMEM145, ZNF530, ZNF585A, HOOK2, PTOV1, ZNF829, LILRA3, CCNP, GPR32, CDC42EP5, CHAF1A, CACNA1A, TIMM50, RCN3, LIN7B, TIMM44, PSPN, GPR108, PEX11G, CCDC106, RDH13, ZNF600, SIRT6, ZNF444, GDF15, ZNF763, WIZ, PEAK3, ZNF100, SLC25A42, ZNF611, CCDC97, CNN2, DAND5, ACTMAP, ZNF283, SLC5A5, CPT1C, VAV1, EPS15L1, KIR2DL4, CD177, MLLT1, SIN3B, SLC7A10, EHD2, ZNF582, IGFL4, RASIP1, LILRB3, ETHE1, ZNF526, MYBPC2, OAZ1, ZNF599, ZNF296, ZNF350, LDLR, GMIP, GAMT, KLK13, IL11, ZNF524, SIGLEC12, SYMPK, AP1M1, NACC1, PSENEN, HAUS8, FPR1, ZNF233, GIPC3, MEGF8, NOSIP, TNNI3, CLIP3, CACTIN, SEMA6B, CALR3, MAP4K1, OR10H4, SWSAP1, ATP4A, RAVER1, PPP1R15A, ZSCAN22, TEKTL1, REEP6, ZNF429, IGFL2, GIPR, CEACAM5, TRPM4, AMH, RFX2, ZNF69, ZNF461, KIR3DL1, FOXA3, SIGLEC8, EIF3G, OR10H3, KXD1, DAZAP1, SLC7A9, ELAVL3, ZNF146, MPV17L2, NDUFA3, GADD45B, NDUFS7, IRF3, ZNF709

Column: 12885_2016_2899_MOESM14_ESM.xlsx-CBS_Amp_Del-Unnamed_313
Genes (109): DIRAS1, LMNB2, ARHGAP45, OAZ1, MEX3D, GIPC3, NCLN, MIDN, MED16, FAM174C, POLRMT, RNF126, DOT1L, DAZAP1, DOHH, MBD3, FZR1, GNG7, NFIC, WDR18, ATP8B3, CACTIN, MISP, C19orf25, NDUFS7, TCF3, TLE6, ZNF556, PRG2, CSNK1G2, TLE5, TMPRSS9, ZNF555, ABCA7, CELF5, GNA15, BSG, AMH, POLR2E, ONECUT3, PRTN3, HCN2, CBARP, CDC34, CFD, SBNO2, RPS15, ABHD17A, REEP6, GRIN3B, CIRBP, ARID3A, GPX4, AZU1, MFSD12, APC2, UQCR11, SHC2, JSRP1, PLEKHJ1, S1PR4, TPGS1, KLF16, ADAMTSL5, TIMM13, REXO1, BTBD2, HMG20B, GADD45B, MADCAM1, ZNF554, MIER2, TLE2, LSM7, EFNA2, CIMAP1D, PEAK3, SF3A2, KISS1R, MOB3A, PLPP2, TMEM259, SPMAP2, OR4F17, ATP5F1D, R3HDM4, PCSK4, MKNK2, TBXA2R, THOP1, AP3D1, FSTL3, GNA11, SGTA, CNN2, FGF22, IZUMO4, SCAMP4, ADAT3, SPPL2B, PALM, ELANE, ZNF77, GAMT, GZMM, STK11, PTBP1, ZNF57, SLC39A3

Column: 12885_2016_2899_MOESM14_ESM.xlsx-CBS_Amp_Del-Unnamed_314
Genes (25): ZNF569, ZNF420, TBCB, ZNF567, ZNF829, CAPNS1, COX7A1, ZNF260, ZNF382, ZNF529, ZNF585A, ZNF566, ZNF875, ZFP14, ZNF585B, ZNF527, ZNF461, ZNF790, ZNF565, ZNF383, POLR2I, ZNF345, ZNF146, ZNF568, ZFP82

Column: 12885_2016_2899_MOESM14_ESM.xlsx-CBS_Amp_Del-Unnamed_315
Genes (37): KIR2DS4, PTPRH, PPP6R1, CDC42EP5, LILRB4, BRSK1, TNNT1, LILRA2, KIR3DL1, DNAAF3, NLRP2, SYT5, GP6, KIR3DL2, TNNI3, KIR3DL3, LAIR1, LILRA1, LENG9, LAIR2, EPS8L1, LILRA4, NLRP7, LILRA5, PPP1R12C, KIR2DL3, NCR1, TMEM86B, KIR2DL1, LILRA3, HSPBP1, KIR2DL4, TTYH1, RDH13, LILRB1, FCAR, LENG8

Column: 12885_2016_2899_MOESM14_ESM.xlsx-CBS_Amp_Del-Unnamed_317
Genes (11): TPTE, HSPA13, LIPI, RBM11, BAGE4, BAGE, SAMSN1, NRIP1, BAGE3, USP25, BAGE5

Column: 12885_2016_2899_MOESM14_ESM.xlsx-CBS_Amp_Del-Unnamed_318
Genes (22): APP, USP25, LIPI, TMPRSS15, ATP5PF, JAM2, BAGE3, NRIP1, HSPA13, BAGE5, BAGE4, MRPL39, CHODL, NCAM2, BAGE, TPTE, BTG3, C21orf91, GABPA, CXADR, SAMSN1, RBM11

Column: 12885_2016_2899_MOESM14_ESM.xlsx-CBS_Amp_Del-Unnamed_319
Genes (6): DNAJC28, CRYZL1, SON, ITSN1, DONSON, GART

Column: 12885_2016_2899_MOESM14_ESM.xlsx-CBS_Amp_Del-Unnamed_321
Genes (15): L3MBTL2, GRAP2, ENTHD1, MCHR1, ST13, TNRC6B, SLC25A17, XPNPEP3, RBX1, MRTFA, SACK1F, EP300, ADSL, DNAJB7, SGSM3

Column: 12885_2016_2899_MOESM14_ESM.xlsx-CBS_Amp_Del-Unnamed_322
Genes (7): SLC25A17, DNAJB7, ST13, RBX1, XPNPEP3, MCHR1, EP300
